Paper: PMC12770011
Gene lists read by software from the paper's tables and supplementary files (Rummagene). Names were converted to human gene symbols, whatever the organism studied; row order is not kept.

Column: 12672_2025_Article_4283.nxml-Table_4-Oncogenes
Genes (13): ARID1A, EGFR, ERBB2, MLH1, MSH2, MSH6, NRAS, PIK3CA, PMS2, PTEN, RAD50, SMAD4, TP53
